Source: Rummagene, which extracts columns of genes from supplementary tables. Genes are given as human symbols even where the study used another organism, and not in the table's order.

Genes (15): B4GALT1, DDIT3, GAPDH, HERPUD1, HSPA5, MAN1A1, MAN1C1, MGAT1, MGAT2, MGAT3, PPP1R15A, ST3GAL4, ST3GAL6, ST6GAL1, YWHAZ
Column: 43556_2026_634_MOESM1_ESM.docx-1-Primer

Paper: PMC13722672
